Paper: PMC12265383 (part 2 of 2)
Source: Rummagene, which extracts columns of genes from supplementary tables. Genes are given as human symbols even where the study used another organism, and not in the table's order.

Column: 12711_2025_986_MOESM1_ESM.xlsx-Table_S5-Unnamed_5
Genes (368): ABCC5, ACADL, ADAMTS17, ADAMTS6, ADCY9, ADCYAP1, AFG2A, ANKRD17, ANKS3, AP2S1, AP4E1, AP4S1, ARHGAP35, ARHGEF12, ARID2, ARL6, ASCC3, ASNS, ATF7IP, ATOSA, AURKC, AXL, B3GALNT1, B9D2, BBS10, BCAM, BCKDHB, BCL3, BICDL2, BRD4, BRICD5, BTBD10, BTBD9, C11orf58, C14orf39, C16orf90, CADM2, CALCRL, CALM3, CASKIN1, CASP14, CAV1, CAV2, CBLC, CCDC15, CCDC178, CCDC194, CCDC91, CCDC97, CCSER2, CD274, CDC37, CDH19, CDIP1, CEACAM16, CENPK, CLDN6, CLDN9, CLOCK, CNTLN, COL5A2, COX18, CPA1, CPA2, CPA4, CPNE1, CREBBP, CSN2, CTDSPL2, CTNNA3, CYP2S1, DACH1, DACT3, DCAF1, DCC, DMRTA1, DMWD, DNAJC12, DNASE1, DOCK3, DOCK6, E4F1, EIF2A, EIF3J, EIF4G3, ELAPOR2, ELF2, ENOSF1, EPHA7, EPHX3, ERBIN, EXOSC5, FAM135A, FAM227B, FANCM, FAR1, FGF10, FKBP3, FKRP, FNDC3B, FOCAD, FOXA3, GABRB3, GALK2, GALNT13, GALNT3, GGPS1, GLIS2, GLIS3, GNG8, GNGT1, GPR158, GPR160, GRB14, GRIK2, GRK7, GUCY1A2, HACD4, HACL2, HCFC1R1, HECTD1, HEPACAM, HEPACAM2, HERC4, HGF, HMOX2, HNRNPUL1, HTR1F, IARS1, ICAM1, ICAM3, ICAM4, ICAM5, IFT38, IGF1R, IGSF10, ILF3, ISOC2, JMJD1C, JMJD4, KANK2, KANSL1L, KCNV1, KEAP1, KLHL28, KMT2E, LEMD3, LMAN2, LRP6, LRRC28, LRRC69, LRRTM3, MACROD2, MANF, MAP6D1, MAPKAPK3, MAPKAPK5, MAPKBP1, MARS2, MAST1, MBNL1, MDGA2, MED13L, MEF2A, MEIOSIN, MGA, MGARP, MGRN1, MINDY2, MIS18BP1, MKLN1, MLST8, MMP25, MNAT1, MOB1B, MSI1, MYH14, MYO5A, NAA15, NAA60, NAPSA, NCOA2, NDUFB10, NFS1, NHERF2, NLN, NLRC3, NLRP4, NLRP9, NMD3, NMRAL1, NOL8, NOTCH3, NOVA1, NOVA2, NOXO1, NPW, NR1H2, NSD1, NUDT16L1, NXPH1, OCEL1, OR1I1, OR2G3, OSBPL8, OTUD6B, PALM3, PAM16, PCCB, PCDH9, PCYOX1, PDCL2, PDE1A, PDE3A, PDE4A, PDE4D, PDK4, PGGT1B, PGP, PHC3, PIK3CA, PKD1, PKMYT1, PLCH1, PLGRKT, PLSCR4, PLVAP, PMFBP1, PMS1, POLD1, POU2F1, POU2F3, PPM1A, PPP1R3A, PPP1R9A, PPP5C, PRDM5, PRELID1, PRKACB, PRKD2, PRPF39, PTGIR, PUS7, RAB26, RAB33B, RAB3C, RAD54L2, RALGAPA1, RANBP6, RASA2, RBBP8, RBM15B, RBM39, RBM6, REV3L, RGR, RGS14, RNASEH2A, RNF111, RNF13, RNF7, ROCK1, RORB, RPL3L, RSPH6A, RSRC1, RTTN, RUNDC3B, S1PR5, SCFD1, SGCE, SGTB, SHOX2, SI, SIRT1, SLC1A5, SLC25A13, SLC25A21, SLC26A7, SLC44A2, SLC60A2, SLCO1C1, SLITRK3, SLTM, SLX4, SMCHD1, SMU1, SNAP47, SNX14, SORD, SPC24, SPPL2A, SPRED1, SRL, STAG1, STRN3, STRN4, STXBP5L, SUCLG2, SULT1B1, SYDE1, SYMPK, SYNGR3, SYNJ2BP, SYT10, TBCK, TBL3, TECRL, TEKTL1, TENT5A, TERB2, TEX264, TFAP4, TGFB1, THOC6, THSD8, TIGD7, TIPE3, TLCD5, TMEFF2, TMEM116, TMEM131, TMEM161B, TMEM165, TMEM64, TMPRSS11E, TNKS, TOGARAM1, TRAF7, TRAP1, TRAPPC13, TRPC4AP, TRPM7, TSC2, TSC22D2, TSPAN16, TTC23, TTC28, TXNDC16, TYK2, UBALD1, UBR3, UNC13C, USE1, USP47, USP50, USP8, VASN, VCAN, VPS13A, VPS13B, WDR33, YARS2, YEATS2, YES1, YTHDC1, ZCCHC7, ZGLP1, ZNF174, ZNF200, ZNF205, ZNF213, ZNF366, ZNF407, ZNF598, ZNF75A, ZNF804A, ZSCAN10

Column: 12711_2025_986_MOESM1_ESM.xlsx-Table_S6-Unnamed_5
Genes (428): ABCA3, ABCC5, ABHD12, ACAP3, ADCY9, ADORA2A, AIFM3, AKAP8, AKAP8L, ALDH18A1, ALDH1A2, AMMECR1L, ANKRD12, AP1M2, AP2S1, APBA3, APC2, APTX, AQP9, ARHGAP35, ARID4A, ARL3, ARVCF, AS3MT, ASNS, ATAD3A, ATCAY, ATG4D, ATXN2, ATXN7, AURKAIP1, AXL, B2M, B3GNT8, B9D2, BBS10, BCAM, BCL3, BICD2, BNC2, BRAP, BRD4, BRPF1, C19orf38, C19orf85, C1QTNF12, C2orf42, C5AR1, C5AR2, C5orf47, CA11, CABIN1, CALM3, CAMK1, CAMKV, CASKIN1, CASP14, CBLC, CCDC159, CCDC61, CCDC8, CCDC9, CCDC97, CCNF, CCNL2, CDC37, CDHR4, CDK6, CDKN2D, CEACAM16, CEACAM19, CECR2, CELF5, CEP41, CHMP2A, CLUL1, CNN1, CNOT6, COMT, COQ5, COX6A1, CRIP3, CRKL, CRPPA, CYP17A1, CYP2S1, CYP4F22, CYP4F3, CYP4F8, CYTH2, DACT3, DAPK3, DAZAP1, DBP, DCBLD2, DCC, DENND4C, DGCR8, DHX30, DHX34, DIP2C, DLGAP5, DMWD, DNM2, DRG1, DUOX1, DUOX2, DUOXA1, DUOXA2, DVL1, DYNLL1, ECSIT, ECT2, EIF4ENIF1, EIF4G3, ELAPOR2, ELAVL3, EML2, ENOSF1, ENTPD1, ENTPD6, EPHX3, EPOR, ERCC2, ESS2, EXOSC5, FBN1, FBXO34, FBXO46, FIZ1, FKRP, FOCAD, FOSB, FOXA3, GABRA5, GABRB3, GAMT, GC, GINS1, GIPR, GNB1L, GNG8, GP1BB, GPR4, GRM2, GRWD1, GSC2, HACD4, HACL2, HAUS8, HECTD1, HIC2, HIF3A, HIRA, HNRNPUL1, HS3ST6, IBTK, ICAM1, ICAM3, ICAM4, ICAM5, IFNA1, IFNB1, IFT38, IGF1R, IL6, ILF3, INAFM1, INPP5J, INTS11, IRF2BP1, ISOC2, ITGAV, JAK2, JMJD4, KCNJ14, KCNJ3, KEAP1, KIAA0586, KLHDC10, KNTC1, KRI1, LDLRAD4, LGALS3, LHFPL4, LIMK2, LMTK3, LRRC28, LRRC74B, LTBP4, LZTR1, MAP4, MAPK1, MARCHF1, MATK, MBNL1, MC2R, MC5R, MED15, MEIOSIN, METTL4, MKRN2, MKRN2OS, MON1A, MRPL20, MRPL54, MSI1, MSRB1, MSRB3, MST1R, MTMR14, MXRA8, MYO9B, MYPOP, MZF1, NANOS2, NAT14, NCEH1, NCOA2, NDUFB10, NDUFB6, NDUFV2, NFIC, NHERF2, NINL, NIT2, NLRC3, NMRK2, NOTCH3, NOVA2, NOXO1, NPAS1, NPW, NR2F6, NSG2, NTHL1, NWD1, OCEL1, ODAD3, ONECUT1, OR1I1, P2RX6, PCYOX1, PDE3A, PDE4A, PEG3, PGLYRP1, PGLYRP2, PI4KA, PKD1, PLA2G3, PLD1, PLPPR2, POLR1G, POLR2D, POP5, POU2F3, PPARG, PPIL2, PPM1F, PPM1N, PPP1R13L, PPP5C, PRKCSH, PRKD2, PSMD6, PTGIR, PUSL1, PWWP3A, PYGB, QPCTL, QTRT1, RAB26, RAB3D, RAD54L2, RAPGEF5, RASAL3, RAX2, RBM5, RBM6, RGL3, RNF10, RNF151, RNMT, RPAP1, RPL3L, RPS15, RSPH6A, RSRC2, RTF1, RTN2, S1PR5, SACK1E, SAE1, SBK2, SCARF2, SCGB3A1, SELENOM, SEMA3F, SERPIND1, SETD5, SFT2D3, SFXN2, SHISA7, SHKBP1, SIN3B, SIX5, SLC1A5, SLC1A6, SLC22A7, SLC25A1, SLC27A5, SLC44A2, SLC4A4, SLC5A1, SLC7A4, SLX4, SMARCC1, SMPD4, SMTN, SMU1, SNAP29, SNAP47, SNRPG, SORD, SPACA4, SPG11, SPHK2, SPIDR, SPTBN4, SRSF9, SSC5D, ST3GAL6, STK39, STRN4, SUCLG2, SULT2B1, SWSAP1, SYDE1, SYMPK, SYNGR3, TANGO2, TAS1R3, TBC1D23, TBL1XR1, TBL3, TBX1, TCTN3, TEDC2, TEKTL1, TENT5A, TERB2, TEX264, TGFB1, THAP7, TIA1, TIGD7, TIPE3, TJP3, TLCD5, TMED1, TMEM160, TMEM205, TMEM212, TMEM240, TMEM278, TMPRSS11B, TMPRSS11E, TOMM20L, TOMM7, TOMM70, TRAF7, TRAIP, TRIM28, TRIM69, TSC2, TSEN2, TSPAN16, TSSK1B, TSSK2, TTC23, TTC28, TXNRD2, TYK2, TYMS, TYRO3, UBA7, UBE2J2, UBE2M, USE1, USHBP1, USP34, VASP, VGLL3, VWA1, WBP1L, WDR33, WIZ, WWP1, WWTR1, YDJC, YES1, YPEL1, ZBTB45, ZC3H15, ZC3H4, ZCCHC8, ZFR2, ZGLP1, ZIC1, ZIC4, ZNF200, ZNF205, ZNF213, ZNF263, ZNF318, ZNF446, ZNF524, ZNF550, ZNF579, ZNF584, ZNF598, ZNF628, ZNF653, ZNF75A, ZNF772, ZNF773, ZSCAN10

Column: 12711_2025_986_MOESM1_ESM.xlsx-Table_S7-Unnamed_4
Genes (269): ABCC5, ACADL, ADAMTS17, ADCY9, AIFM3, ALDH18A1, ALDH1A2, ALDH2, AP2S1, AP4E1, AP4S1, APTX, AQP9, ARHGAP35, ARHGEF12, ARID2, ARVCF, ASNS, ATCAY, ATG4D, ATOSA, ATXN7, AXL, B3GALNT1, BBS10, BCAM, BCL3, BNC2, BRD4, BRPF1, BTBD9, C5AR1, CALM3, CAMK1, CASP14, CBLC, CCDC15, CCDC159, CCDC178, CCDC91, CCDC97, CD274, CDIP1, CDK6, CEACAM16, CEACAM19, CECR2, CELF5, CEP41, CLUL1, COL5A2, CPA1, CPA2, CPA4, CRKL, CRPPA, CSN2, CTDSPL2, CTNNA3, CYP2S1, CYP4F3, CYP4F8, DACT3, DCC, DENND4C, DHX34, DIP2C, DNAJA1, DNAJC12, DNM2, DOCK3, DRG1, DUOX1, DUOX2, DUOXA2, EIF4G3, ELAPOR2, ENOSF1, ENTPD1, EPHX3, ERBIN, ERCC2, FAM135A, FAM227B, FANCM, FBN1, FBXO34, FKRP, FNDC3B, FOCAD, FOSB, FOXA3, GABRA5, GABRB3, GALK2, GALNT13, GNG8, GNGT1, GPR158, GPR4, GRIK2, GRM2, HACL2, HECTD1, HEPACAM2, HERC4, HIF3A, HMOX2, HNRNPUL1, HTR1F, IGF1R, ILF3, INPP5J, ITGAV, JAK2, JMJD4, KANSL1L, KLHDC10, KLHL28, KRI1, LDLRAD4, LHFPL4, LIMK2, LRRC28, LZTR1, MACROD2, MANF, MAP4, MAPKBP1, MARCHF1, MATK, MBNL1, MC5R, MDGA2, MECOM, MEF2A, MEIOSIN, METTL4, MGA, MIS18BP1, MKLN1, MKRN2, MSRB3, MTMR14, MYO5A, MYO9B, NCOA2, NDUFB6, NFIC, NFS1, NLN, NLRP9, NMD3, NMRAL1, NOTCH3, NOVA1, NOVA2, NPAS1, NWD1, OSBPL8, PCDH9, PCYOX1, PDE1A, PDE3A, PDE4D, PI4KA, PLA2G3, PLPPR2, POLR1G, POP5, PPARG, PPP1R13L, PRDM5, PRKACB, PRKD2, PSMD6, PTGIR, PUS7, RAB3C, RAD54L2, RALGAPA1, RAPGEF5, RASA2, RAVER1, RAX2, RNF10, RNMT, RORB, RTN2, RTTN, RUNDC3B, SAE1, SELENOM, SERPIND1, SETD5, SFXN2, SGCE, SI, SIN3B, SIRT1, SLC1A5, SLC1A6, SLC25A13, SLC25A21, SLC4A4, SLCO1C1, SMARCC1, SMPD4, SMTN, SMU1, SNAP47, SNRPG, SNX14, SORD, SPPL2A, SSMEM1, ST3GAL6, STK39, STRN3, STRN4, SUCLG2, SULT1B1, SULT1E1, SULT2B1, SYDE1, SYMPK, SYNCRIP, TBCK, TBL1XR1, TCTN3, TEKTL1, TENT5A, TERB2, TEX264, TGFB1, TIA1, TIPE3, TLCD5, TMED1, TMPRSS11E, TNKS, TOGARAM1, TOMM7, TRIM69, TRPC4AP, TRPM7, TSC2, TSC22D2, TSEN2, TSPAN16, TTC23, TTC28, TXNRD2, UNC13C, USP50, VCAN, VPS13A, WBP1L, WWP1, WWTR1, YES1, YTHDC1, ZC3H15, ZC3H4, ZCCHC7, ZFR2, ZNF318, ZNF366, ZNF407

Column: 12711_2025_986_MOESM1_ESM.xlsx-Table_S9-Unnamed_2
Genes (345): ABTB3, ACAT1, ACOX3, ACSM3, ACSM4, ADAMTS17, ADGRL2, AFG1L, ANKRD11, ANKS1B, ANO3, AOC2, AP1S1, APLNR, ARHGAP26, ARHGEF7, ARID4A, ARMS2, ASXL2, ATP6V0A1, ATP6V1H, AVL9, B4GALT6, BANK1, BBX, BLTP3A, BTC, C11orf24, CACHD1, CAMK2N1, CAMK4, CAND1, CAPN15, CARD11, CCDC171, CCDC190, CCDC34, CCSER1, CD163L1, CD19, CD28, CD302, CDC42EP4, CEP83, CHRNE, CHST9, CLDN17, CLPB, CNTN5, CNTNAP2, COG3, COG5, COL11A1, COX7B2, CPEB4, CPQ, CPT1A, CRISP1, CRTC1, CSMD1, CTBS, CTIF, CTNNA3, CTNND2, CTTNBP2NL, DARS2, DCAF16, DCAF5, DGLUCY, DHCR7, DMRTB1, DNAH11, DNAH14, DNAH3, DNM3, DOCK1, DOCK2, DSG3, ECSCR, EDDM3A, EEPD1, ELMO1, ENO4, EPB42, EPHB2, ERG, ERLIN2, EXT2, EYA4, FAM234B, FAM78B, FAN1, FGGY, FLT3, FOXD1, FOXP1, GAL, GATAD2B, GATM, GC, GCDH, GDF6, GFRA1, GOLIM4, GPC6, GPM6A, GPR141, GPRC5A, GRIA2, GRID1, GRID2, GRIK1, GSDMC, GTF2F2, HELZ, HEPACAM, HERC1, HLA-E, HSD17B13, IBTK, ICOSLG, IGF2R, IL19, IL36B, ILRUN, IPPK, IQSEC1, ITGB8, ITPA, JAK1, JCAD, JPH3, KAZN, KCNIP4, KDM1A, KIAA0586, KIF18A, KL, KPNA7, KSR2, LAP3, LCMT2, LIMCH1, LIPT2, LPAR3, LRAT, LRP5, LRRC2, LRRC4C, LRRC55, MACC1, MACROD2, MACROH2A2, MAGI2, MAP1LC3B2, MCC, MCF2L2, MCM6, METTL6, METTL9, MGAT5, MICB, MMRN1, MMUT, MRPL11, MS4A5, MS4A8, MT4, MUC3A, MYEF2, MYO3B, MYOC, MYOF, MYRIP, NCAM1, NCK1, NCOA7, NDUFS8, NF2, NREP, NRXN3, NT5M, NTRK3, NUMBL, NWD2, OPN4, OR52L1, OSBPL2, PACSIN1, PANK1, PARD3B, PATJ, PCDH15, PCDH7, PDC, PDE3A, PIAS1, PIP4K2A, PJA2, PKIG, PKNOX1, PLA2R1, PLAC8, PNKD, PNLIPRP3, POLR1H, PPP1R14C, PPP4C, PRB4, PRDM15, PRDM6, PREP, PRKAR2B, PRKG1, PRKG2, PROP1, PRP4K, PRR5-ARHGAP8, PRSS50, PRUNE2, PSD2, PTCHD4, PTPRD, PTPRG, PUS7L, RAB39A, RABEP1, RABGAP1L, RAP1GDS1, RAPGEF2, RAVER2, RBFOX3, RBM14, RBM45, RBPJ, RELN, RHAG, RHOJ, RNASEH1, RUBCNL, RUNX1, RXRA, SCARB1, SCN1B, SDK1, SGCZ, SGK1, SGPL1, SH3TC1, SIX2, SLC22A2, SLC30A4, SLC30A9, SLC7A5, SLC9D1, SLCO1B3, SND1, SNTG1, SORL1, SOX7, SP4, SPEF2, SPNS2, SPSB4, SS18, ST3GAL2, ST7, STAT5B, STK24, SULT1C4, SUMF1, SUSD3, SVIL, SYNE2, SYNPR, SYT2, SYT9, TAFA1, TANK, TBX10, TBX3, TCOF1, TENT5A, TGFBR2, THSD4, TIAM2, TMEFF2, TMEM100, TMEM131, TMEM132C, TMEM132D, TMEM151A, TMEM178B, TMEM196, TMEM232, TMEM239, TMEM268, TMEM33, TMEM65, TNP1, TNS1, TOP6BL, TOX, TP53, TP53BP2, TPBG, TPCN2, TPPP2, TRAPPC8, TRRAP, TSBP1, TSLP, TSPAN14, TTC28, TTLL4, UBC, UBE3A, UBXN2B, UCK2, UGDH, UGT3A1, UNC93B1, USP48, UTRN, VCAN, VSNL1, WASF2, WDFY3, WDHD1, WDR19, WDR59, WDTC1, WNK2, XKR6, YTHDC2, ZBTB32, ZCCHC17, ZCWPW1, ZFP1, ZFYVE21, ZIC4, ZNF236, ZNF419, ZNF438, ZNF728

Column: 12711_2025_986_MOESM1_ESM.xlsx-Table_S9-Unnamed_3
Genes (221): ACY3, ADRM1, AFG2B, AHDC1, AIFM2, ALX4, ARHGAP8, ARPC1A, B3GNT5, BEND4, BICD2, BLOC1S6, BTF3, BTNL2, C17orf107, C2CD2, CA5A, CABP7, CARD19, CATIP, CBS, CCDC15, CCDC172, CCKAR, CD163, CD163L1, CD248, CD74, CDCA7L, CENPQ, CEP55, CLDN8, CNOT12, COMP, COQ2, COQ8B, CRISP2, CTLA4, CTRB2, CTXN2, CUL5, CYP27A1, DACT1, DAPK2, DCAF4L1, DCT, DENND4B, DHX37, DNAH11, DNMT3L, DOC2A, DSG2, DUS4L, EAF1, EDDM3B, EPDR1, ERI2, ERICH6B, ESR2, ETS2, EXD2, FABP3, FAM217A, FCSK, FOXO3, GADL1, GCC2, GLIS1, GNL1, GPR22, GPR68, GPRC5D, GSG1, HAPLN1, HBP1, HPN, HSD17B11, HTRA1, HTRA3, IGSF6, IL20, IL20RB, IL36RN, IL7R, INSYN2B, IRAK4, ITGB6, JAK1, KBTBD2, KDM5B, KIF20B, KIF3C, KMT2B, LACTBL1, LCT, LDAF1, LDB3, LDLRAD2, LGR4, LRCH1, LRP5, LRRC4, LUZP1, LY75, MAPDA, MATCAP2, MBP, MCC, MCCD1, MCOLN2, MED28, MED9, MEPCE, METTL15, MRPL21, MS4A1, MS4A18, MT3, MTMR10, MTMR9, MTPAP, MUC12, MUL1, MYBBP1A, NADSYN1, NAGLU, NCAPG, NDUFS8, NFATC2IP, NPAT, NPS, NR3C1, NRG2, NUP88, OLFML1, OR56A4, ORC5, OSBPL6, PAN3, PCBD1, PCED1A, PCTP, PELI3, PGCKA1, PIM1, PLPBP, PNLIP, PNPLA6, POLD3, PPP1R11, PPP1R13B, PPP6R3, PRB1, PRR35, PSMD12, PWP1, PXYLP1, RBM14-RBM4, RBM46, RCE1, RFC1, RGS20, RNF125, RPL32, RPN1, RPS7, RUFY4, SDK1, SDK2, SH2D4B, SHTN1, SLC15A1, SLC22A1, SLC22A3, SLC25A46, SLC25A52, SLC4A11, SLCO1B3, SLCO1C1, SMC6, SMIM14, SNRPC, SOCS4, SOX7, SPDEF, SPG7, SPRING1, STARD13, STARD4, STAT5A, SYCE2, TAF11, TCIRG1, TESMIN, TEX29, TFB1M, TFDP1, TMCC3, TMEM130, TMEM222, TMEM51, TMEM62, TNFSF12-TNFSF13, TNFSF15, TOLLIP, TOMM20L, TPT1, TRMT44, TSPAN5, TUBG2, UBC, UGT3A2, VAMP4, VGF, VWA3B, WDR17, WDR36, WNT2B, ZBTB37, ZIC1, ZNRF1

Column: 12711_2025_986_MOESM1_ESM.xlsx-Table_S9-Unnamed_4
Genes (146): ACAT1, ACOX3, ADA, ADGRA2, AIRE, ALDH3B2, ANKS1A, ARPC1B, ATM, ATP4B, ATXN2L, BANP, BCAP29, BLTP3A, BMPR1A, BRI3BP, CAMK4, CAMSAP3, CAND2, CAPSL, CCNDBP1, CHKA, CLDN20, COG4, COG5, COLEC11, COLQ, COXFA4L3, CPSF4L, CPT1A, CRIPTO, CRISP3, CRTC2, CTRB1, CXCR2, DEFB114, DMBT1, DNAAF9, DPP3, EMP1, FAM184B, FAM43B, FARSA, FFAR4, FGR, FKBP9, GALNT16, GATA2, GEN1, GGT6, GLYATL3, GP1BA, GPR78, HEBP1, HINT3, HSD17B1, HSPG2, HTR1D, IGFLR1, IGHMBP2, IL24, IL38, ILRUN, KLB, KLHDC4, LAMA5, LCORL, LDHD, LIMS1, LMBRD2, LY75-CD302, MAPK1IP1L, METTL13, MS4A12, MS4A15, MT2A, MUC17, MUC5AC, N4BP3, NAT16, NINJ1, NME8, NREP, NUDT9, OR56A1, OTOA, PC, PHF21B, PIGQ, PINX1, PITPNC1, PLEKHH3, PNLIPRP1, PNLIPRP3, PPFIBP2, PPP1R35, PRB2, PRDM4, PRKAG3, PRR3, RASD1, RBM4, RELL1, RIN1, RNASE13, RNASE6, RNF39, RNFT2, RPAIN, SERINC2, SERPINC1, SLC11A1, SLC12A1, SLC22A2, SLC25A30, SLC30A9, SLC35F2, SLC35G5, SLC37A2, SLC6A7, SLCO1B3, SP5, SPTBN4, SQOR, SSRP1, SSX2IP, ST7L, STAT3, STING1, SYTL1, TBC1D19, TBX6, TIMM9, TMEM217, TNFSF13, TRPM1, TTR, TWF1, TYSND1, U2AF1, UBXN4, UPF1, VPS16, ZMAT5, ZNF773, ZSCAN29

Column: 12711_2025_986_MOESM1_ESM.xlsx-Table_S9-Unnamed_5
Genes (103): AACS, ABCF1, ALLC, ALS2CL, ASCL4, ATP5MJ, BBS1, BCAR1, BRF2, C1QBP, C6orf141, CALR, CAMK2A, CAPZA1, CAVIN1, CCDC88C, CCN5, CCR10, CDA, CERS1, COASY, CPZ, CTDSP1, DCUN1D3, DDX39B, DEFB113, ECI2, FAM234B, FCMR, FHAD1, GRK1, IFI6, IL1RN, KDM1A, KIAA0586, KMT5B, LAT, LGALS3, LRFN4, MAP3K6, MOGAT3, MRGPRD, MS4A10, MS4A13, MSGN1, MT1E, MTNAP1, MUC5B, MYL3, NHLRC4, OR56B4, P2RX3, PACS1, PDAP1, PFKL, PGK2, PLA2R1, PTPRA, R3HDM1, RAB39A, RBM4B, RBP4, RC3H1, RMND5B, RNASE1, RNASE7, RPL9, RPS21, SAR1A, SF3B3, SFRP4, SHKBP1, SKP2, SLC24A5, SLC25A11, SLC26A4, SLC30A4, SLC39A1, SLCO1B3, SMTNL2, SPACDR, SPARCL1, SQOR, TGM5, TMEM218, TMEM40, TRIM31, TRIM56, TRMT11, TUBGCP4, U2AF1L4, UBE2D2, UGT3A1, UQCR10, WNK2, WNT6, WRAP53, XAB2, XKR6, YPEL3, ZFP1, ZNF30, ZNF549

Column: 12711_2025_986_MOESM1_ESM.xlsx-Table_S9-Unnamed_6
Genes (63): ALOX15, ARSI, ASCC2, ATP6V1G2, BBS1, C11orf65, C11orf86, CABLES2, CBLL1, CFAP410, CFDP1, CNTNAP1, CREB3L4, CRYAA, DCDC2C, DDX19A, DEFB110, DHX33, FCN3, FIMP1, GDF1, KCNK15, KLC2, LIAS, LTBP4, LYRM1, MLX, MRGPRF, NADK2, NHP2, PDE6C, PET100, PIGR, PINK1, PLOD3, PPA1, PPP1R10, PRG3, PSD4, PTH1R, RAB11FIP1, RAB40C, RAD23A, RHAG, RNASE3, RNASE8, RNF167, SENP3, SERPINE1, SPNS1, SPTBN2, TDRD9, TGM7, TMIE, TP53BP1, TRIM40, TSC22D4, U2AF1L4, VCF1, VIL1, WNT10A, ZNF550, ZNF792

Column: 12711_2025_986_MOESM1_ESM.xlsx-Table_S9-Unnamed_7
Genes (40): AP1S1, ARHGEF40, BRMS1, CD164L2, COG1, DDOST, DDX19B, DERL2, DNAH3, EIF4A1, EZH1, FCAMR, GADD45GIP1, GDPD3, GOT1L1, GRAMD1A, JTB, MRPS18B, MT1M, NFKBIL1, NYAP1, PAX8, PELP1, PFN1, PRG2, PRSS50, PSENEN, PSMC3IP, RBBP8NL, RIMS4, SYT12, TOP6BL, TRIM10, TRPM2, TUFM, USP37, WFIKKN1, ZDHHC24, ZNF416, ZNHIT1

Column: 12711_2025_986_MOESM1_ESM.xlsx-Table_S9-Unnamed_8
Genes (25): AGFG2, ATAT1, C1orf116, CCDC12, CD68, CLDN15, CTSF, DAND5, ENO3, GPR3, KIF17, LTA, METTL26, MIS12, MT1A, OR52B2, PCP2, RAB13, RAMP2, RETREG3, SH2B1, TLCD3B, TRIM15, ZIK1, ZNF219

Column: 12711_2025_986_MOESM1_ESM.xlsx-Table_S9-Unnamed_9
Genes (21): ALDOA, CCDC87, FIS1, LIN37, LRCH4, MCRIP2, MPDU1, MT1B, NFIX, RABEP2, RPS27, SLC43A3, SPAG7, STXBP2, TMEM253, TNF, TRIM26, TUBG1, VPS25, WASF2, ZNF530

Column: 12711_2025_986_MOESM1_ESM.xlsx-Table_S9-Unnamed_10
Genes (17): ATP2A1, CAMTA2, CCS, HSPB6, IFT22, LTB, MAPK3, MT1F, NUP210L, RETN, RNASE2, SAP25, SLC29A2, SOX15, WDR90, WNK4, ZNF134

Column: 12711_2025_986_MOESM1_ESM.xlsx-Table_S9-Unnamed_11
Genes (14): COA3, CORO1A, FBXO24, FXR2, INCA1, LST1, MCEMP1, METTL17, MT1G, NPAS4, PROSER3, RBM14, RHOT2, ZNF211

Column: 12711_2025_986_MOESM1_ESM.xlsx-Table_S9-Unnamed_12
Genes (12): ARHGAP33, CNTD1, INO80E, KIF1C, MT1H, NCR3, PCOLCE, RAB1B, RBM14-RBM4, RHBDL1, SLC39A2, ZSCAN4

Column: 12711_2025_986_MOESM1_ESM.xlsx-Table_S9-Unnamed_13
Genes (12): AIF1, BECN1, CNIH2, HIRIP3, MT1X, NDRG2, PRODH2, SHBG, SLC52A1, STUB1, TRAPPC5, ZNF551

Column: 12711_2025_986_MOESM1_ESM.xlsx-Table_S9-Unnamed_14
Genes (10): FCER2, JMJD8, NPHS1, NUP93, PRRC2A, PSME3, SAT2, TAOK2, YIF1A, ZFP3

Column: 12711_2025_986_MOESM1_ESM.xlsx-Table_S9-Unnamed_15
Genes (5): ATP1B2, CLEC4G, KIRREL2, MINK1, WDR24
